Paper: PMC12461275
Gene lists read by software from the paper's tables and supplementary files (Rummagene). Names were converted to human gene symbols, whatever the organism studied; row order is not kept.

Column: bb-2025-12598.nxml-Table_3-Gene
Genes (12): CDH1, CDH2, CTNNB1, LEF1, NOTCH1, SNAI1, SNAI2, SOX2, TWIST1, VIM, ZEB1, ZEB2

Column: bb-2025-12598.nxml-Table_S1-Gene
Genes (13): ACTB, CDH1, CDH2, CTNNB1, LEF1, NOTCH1, SNAI1, SNAI2, SOX2, TWIST1, VIM, ZEB1, ZEB2
